Paper: PMC12106576
Source: Rummagene, which extracts columns of genes from supplementary tables. Genes are given as human symbols even where the study used another organism, and not in the table's order.

Column: fimmu-16-1566794.nxml-Table_2-Gene_symbol
Genes (10): ACVR1 ADH1B ATP2C1 HDAC8 IDH1 LEPR PPP3R2 PSMB5 TET2 TP53

Column: DataSheet1.docx-8-Hugo_Symbol
Genes (23): ABI1 AHNAK ANK3 EIF3E ELF1 EML4 HIP1 KLF4 KMT2C LAMA2 NSD1 PRDM16 RECQL4 SFPQ SMO SMURF2 TLX3 TRERF1 VTI1A WWTR1 ZFHX3 ZNF384 ZNF638

Column: DataSheet1.docx-9-Hugo_Symbol
Genes (9): ACVR1 CHD7 FAS IDH1 LEPR SOS1 STAT3 TET2 TP53
